Gene lists read by software from the paper's tables and supplementary files (Rummagene). Names were converted to human gene symbols, whatever the organism studied; row order is not kept.

Genes (5): KRT1, KRT3, KRT4, KRT5, KRT7
Column: pone.0000430.s009.xls-Table_S3-A_complete_list-Unnamed_3
Caption: and downregulated (green) genes in WT and atm. All unique genes are compiled in **Table S3-A**  Complete list and expression characteristics of radiomodulated genes in Arabidopsis WT, atm, and atr roots and seedlings.(0.64 MB XLS)  Click here for additional data file

Paper: PMC1855986
